Paper: PMC9250006 (part 1 of 2)
Gene lists read by software from the paper's tables and supplementary files (Rummagene). Names were converted to human gene symbols, whatever the organism studied; row order is not kept.

Column: mmc6.xlsx-Table_S5-Unnamed_1
Caption: cells with somatic mutations detected were in the malignant cell populations (Figures 1A and **Table S5**)  Table S5. SNVs and InDels called in WES data of P1, P3, and P6. Whether each alteration was detected in single-cell sequencing reads and the number of cells harboring alterations for each type were also presented, related to Figure1
Genes (445): NOS2 ZNF284 ANKS1A DIS3 IZUMO1R COL21A1 NSD1 ATP6AP1 SPINK9 SRC SYNE2 PPP2R2B DPYSL4 REV3L MAFA EPHA1 BACH2 LRRN2 ZC3H6 YBX1 GABPB2 SYNE1 KMT5A C12orf42 SCGB1C1 OR10A3 CNTNAP5 SLC1A7 ISYNA1 RBM12 ALDH1L2 ZNF772 SORCS3 NCOA3 TTC28 LRRIQ1 CARD10 ZNF83 CCDC77 RB1 TNXB SLCO2A1 ZDHHC16 TTLL7 PRKRA ZNF142 SAFB VRTN CDHR3 SLC8A3 KBTBD11 EP400 TRO PCDHA6 ATP13A4 KDM6B KCNB1 SLFN5 PLPPR1 MED13 ADAMTS5 CHRND IRX4 ARID1B COL16A1 P2RX2 ARHGAP40 TSPAN32 CRYGD MAP4K3 EGR2 PATE3 NIM1K PIP5K1C SLC27A3 WBP2NL TMEM131 GRAP2 HERC2 FAM237A ENAM EPHB2 KLHL26 ADAM21 BACE2 SMIM23 MYC CERS4 FAM120A SLC12A2 CCDC169-SOHLH2 NSUN2 CFH EPS15L1 ADAMTSL3 NCF4 SLTM BPTF ZNF721 KMT2C NCDN NOD2 SLC38A6 NFIC BRD9 BCL11A RBCK1 LHX4 CITED2 VWDE PPIAL4A FOXA1 ELFN2 PPP1R12C ACIN1 STK11 LGALS3 MUC16 SCARF2 CD7 SLC24A4 FOXP2 SRBD1 KLHL14 PSG2 PEG3 ZNF561 HEPACAM IFNGR1 INPP4B NDRG2 RGSL1 SPOCD1 MUC17 ACSBG2 RXRG SHROOM3 BCOR ANKRD36B MYBPC3 ITPRID2 KCTD8 MECOM SLAMF7 MAP4 CACNA1E IGSF1 MAGEC1 TNNI1 GLIPR1 SBNO1 SERINC3 CDH22 USP31 AASDH RXRB INTS6L SPARC CD180 HACL1 GSS DDX53 ITPRID1 UGDH ZAN MYO7B CCL3L1 NELL1 ATXN7L1 KICS2 TRIM51 PREX2 PAICS KDM5B TMEM232 ARMCX4 WDR86 GP2 CAPN12 ACOT8 PTPRO BCDIN3D SF3B2 VPS11 SIK3 STX1A CASS4 NPR1 CCDC175 CCHCR1 CDX4 CNNM1 MYH4 MKI67 PRTG EXOC3L1 ZNF202 ZBTB35 OR12D3 HOMER2 SLC26A3 NRXN1 GCFC2 ARHGAP25 EPHA5 KRAS ENTPD2 RIC8A PPIA TSPY8 EYS ATP6V0D1 DPP4 WDR20 MYOM1 ATF6B FAM131C WRN TTN DCHS1 PDE10A GRIA1 USH1C ICAM5 CEACAM5 PARP2 GIGYF2 SMG1 CDK12 VSIG10L COL4A4 STEAP2 ZNF655 SEPTIN2 PSD2 PACS1 KRTAP5-10 CA4 LSMEM2 ANKRD33B SLC29A1 TNK2 UNG GCC2 PLEKHA6 WNK1 FAM43A LGALS4 PDX1 CD34 ITGAL APOBR TPRA1 MOCS1 DNAAF4 ADGRD1 ZFHX2 GBP7 RNF8 MTG1 NPIPA1 DLGAP1 MYO5A ESYT2 SERPINA3 CYP2C19 ABCA13 OLFM2 H2BC5 RNF213 APOBEC3H CD226 OCSTAMP HOXA13 ZNF878 PRDM9 OLFM1 PTK7 DSTN OR4C11 BLMH RIMBP2 IL15RA SCAI LAMA4 HERC5 CMYA5 INSRR GNAS GALNTL6 CCDC88B ZNF436 TNNI3 ZNF112 C1orf35 CASTOR2 KIF5A FAT2 CNOT1 TCP11 SCAF11 CDH6 KMT2D DMXL2 BCL2L13 UPRT SRP68 PLB1 LOXHD1 GOLGB1 SLC35F3 CD248 SERPINA6 NXPH2 LRRC43 RILPL1 MADCAM1 ANLN ABI3BP CCDC61 BLTP3A RAI1 POTEB3 SON SEC24B RYR1 PRG4 SLC25A27 DKK2 ASH1L DPF3 PABPC1 TDRD6 IGF2R MELTF CYP2F1 HYKK NCBP3 SVOP HNRNPM MOV10L1 NBPF11 DMD NPAP1 VPREB3 SERTAD1 NPAS2 GDNF MTHFD1L GHR UTY OR8J1 ZNF189 REN KCNQ3 TIMM17A MRO PSME4 PRKACG ZBTB7C SACS MMP26 GAL3ST1 MYO1A LRRTM2 CRB1 SPRR1B MYBPC1 YIF1A TBXA2R CYP4B1 HLX ST3GAL3 TP53 PSG8 TMTC2 ARRB1 EIF3H HSPA6 ZNF813 KIAA2012 PCNX3 MEFV LYZL4 GARIN5B ARHGAP45 KRTAP4-5 SPIRE2 GABRD SDHC CSN2 NDRG1 METTL2A TRIM29 WSCD2 PATZ1 SHISA7 OR8J3 KRT75 ZNF699 ELMO2 HFE ESRRB OR4N5 RAB3A EPHA2 MYBPHL MAP4K1 PEAK1 PLEKHN1 TMEM174 BRIP1 KBTBD4 MAPKAPK2 NBEA TENT5C WNT7A ITGAX TPM2 ANKRD36C FMN2 ZCCHC4 ACTRT1 LHFPL3 SCN4B PNMA8A TMEM98 CATSPERB PDZRN4 FLNB KIF1C SERPINA11 STAT4 HSPA12B KHDC3L HCCS RLIM RYR3 CLDN11 EZH2 ACP3 SATL1 GPSM2 ADAD2 VAMP7

Column: mmc7.xlsx-Table_S6-Unnamed_1
Caption: gene expression programs (GEPs). 71 GEPs were deconvolved from seven samples (Figure 2A and **Table S6**)  Table S6. Gene expression programs found by cNMF technique which made up the ten consensus modules. The top 100 genes were presented, related to Figure 2
Genes (90): FOSL1 PTPN7 ELF1 B2M ADGRE2 SIGLEC6 MS4A2 SRGN TMEM255B FTH1 DAPL1 DRC12 BCL2A1 HCST IL13 ANXA1 STAP1 ARHGDIB CAVIN2 DOK3 PLAUR CHST11 CCL4L2 DUSP6 SELENOK EMP3 VIM LTC4S HDC GCSAML SH3BGRL3 IL18 RSAD2 SERPINB1 LAX1 ADCYAP1 TPT1 CST7 GPR65 CLEC2B CNRIP1 TSC22D3 ALOX5AP PTGS1 TXK NR4A2 CCL2 BTBD19 KIT PLIN2 CD37 BTK GMFG CPM AREG CD55 RGS13 TEC ARHGAP18 S100A6 CD69 FCER1G LGALS3 RASSF5 SLC18A2 CEACAM1 HPGD SAMSN1 SMIM3 CD48 CHD1 SUSD1 FDX1 VWA5A S100A4 CKLF CTSG CREM PYCARD HES1 PTGS2 CAPG CLIC1 CPA3 RAC2 TPSAB1 HPGDS NR4A1 TPSB2 MPIG6B

Column: mmc7.xlsx-Table_S6-Unnamed_2
Genes (85): PTPRF CCDC14 SLCO1B3 CCDC50 HIPK2 RBM5 FUS NKTR DICER1 KANSL1 MDM4 COBLL1 SUGP2 PPP3CA NSD2 EPN2 SLC45A3 GOLGA8B HOOK3 ZNF793 KAT6A ARGLU1 CAMKK2 SNRNP70 ASPH POGZ NSD3 TTC3 N4BP2L2 GRIA4 NPNT ZNF207 ARID1B MAP2 SEMA3D PNISR PNN ZKSCAN1 SHPRH UBN2 UBE2G2 ELK4 POLR2J3 ASH1L CDK13 PABPN1 CELF1 RAB3B ZBTB10 MYO6 NSD1 ZMYM2 AR MSI2 FARP1 GULP1 RORB BICD1 MLLT6 MED13L ANKRD30A PHF14 FASN TAF1D SF1 ATXN2 SFPQ NTNG2 ITGA1 ARFGEF3 MT-ND5 SLC25A37 PIEZO1 PI15 SLITRK5 SESN3 RAB3IP TAOK1 TNRC6B KMT2C TUG1 STEAP2 BMPR1B LUC7L3 PCSK7

Column: mmc7.xlsx-Table_S6-Unnamed_3
Genes (93): CYBA FAM43B GCH1 HTRA3 EREG TYROBP IL1B APOBEC3A CD163 NCKAP1L COL5A1 TFEC FNDC1 COXFA4L3 CD86 CXCL3 FYB1 IL4I1 IL1RN CTSS CCL3 TNF HLA-DRA SPP1 TLR2 PLEK RIN3 PLAUR CXCL2 CCL3L1 QPCT S100A9 CXCL8 COL3A1 NRROS LACC1 THBD VCAN TNFSF14 PLIN2 IER3 APOM RFX6 ANPEP LRRC25 TNFRSF10D NINJ1 DENND2C IGSF10 CCR1 FCGR2B CTSL CXCL10 COTL1 EFNA5 HMOX1 CD14 CTSD NQO1 TGFBI CLEC5A TREM2 PCOLCE2 CD68 HLA-A ETV5 IFI30 CALHM6 SOD2 LILRB2 EPB41L3 ITGB2 CCL4 MARCO AIF1 NPR2 MT1E SERPINB9 CXCL9 ABCA1 RASSF4 FTH1 TYMP CYP27A1 G0S2 GBP1 CTSB FTL LYZ WARS1 GPR183 FFAR2 BCL2A1

Column: mmc7.xlsx-Table_S6-Unnamed_4
Genes (90): IGFBP6 HES2 VIM CDH11 SMIM3 GREM1 PRRX2 COL1A1 MMP2 WDR86 TNFRSF12A TAFA4 MXRA8 LOXL1 PHLDA3 AEBP1 PXDC1 ADAMTS6 FN1 EFEMP2 IGF2BP2 HMGA2 ST3GAL4 IFI27L2 BGN COL1A2 POPDC3 EFEMP1 MXRA7 CAVIN3 RND3 PLP2 GPC6 MMP23B ROPN1B TRIP10 SPHK1 SRPX2 CHRD TMSB10 SSPN C11orf96 S100A16 FAP PDPN S100A10 LGALS1 SULF1 LOX NT5E COL6A2 SELENOM LPAR1 LRP1 TPM1 GAS6 S100A6 CEMIP TIMP1 COL3A1 POSTN GDNF TPM2 TNFSF4 THBS2 BCAT1 GAPDH TAGLN COX7A1 TNFRSF11B SERPINE1 CTHRC1 MYL9 CERCAM FHL2 MFAP5 SLC16A3 TGFBI TIMP3 CCDC80 PDLIM4 VCAN COL5A1 RARRES2 FGF7 PDLIM3 RHOC FLNC TPT1 COL6A3

Column: mmc7.xlsx-Table_S6-Unnamed_5
Genes (99): KIFC1 CKS1B KIF20B H2AX ARHGAP11A PTTG1 KPNA2 CDK1 RRM1 TUBB ECT2 SPC25 AURKB CDCA3 KNSTRN TYMS CKS2 CENPE GTSE1 TUBB4B TOP2A STMN1 SKA1 RPA3 TMPO UBE2T LMNB1 ARL6IP1 ANLN CKAP2 PRR11 CCNB2 DLGAP5 PRC1 PSRC1 RAD21 RACGAP1 MAD2L1 CCNB1 TUBA1B CDCA8 MXD3 SACK1D CENPF ENDOG SGO2 CCNA2 PBK NCAPG DHFR CENPK H2AZ2 MELK KIF23 MKI67 GGH TROAP CDC20 ZWINT CENPW UBE2S H4C3 HMGN2 TPX2 NUSAP1 KNL1 PCLAF CENPA ANP32E CDKN3 CKAP2L TACC3 BUB1 AURKA UBE2C NDC80 SGO1 NUF2 KIF4A KIF2C KIF11 ESCO2 HMGB2 SMC2 CDCA2 NCAPH NEK2 SMC4 PLK1 CDKN2D MND1 HMGB1 NUCKS1 SPC24 BIRC5 HMMR TK1 TUBA1C ASPM

Column: mmc7.xlsx-Table_S6-Unnamed_6
Genes (92): SMOC1 VGF CD81 NSG2 TUBA4A CPE CYSTM1 FGL1 CALY FST CD63 PAM AGXT ERLN EGFL7 TOX ASCL1 ESPL1 CDK5R2 FAM177B HS3ST6 DLK2 AKR7A3 TMEM61 FOXA3 PEG10 PTPRN2 UNCX IGFBP2 GNAS KCNK3 KLK12 PHLDA2 CBLN2 HSD17B14 ACP3 EGR4 RET SCGN RGS16 CHGA PHGR1 DDC SRPX SEC11C KLK11 HEPACAM2 CDK5RAP1 TFF1 CHGB TENT5A TMEM59L FXYD3 NR0B2 SLC18A1 MAB21L4 DNAJC12 SSR4 MS4A8 GC SERGEF APLP1 CHRNA3 DUSP26 SAAL1 GCNT3 CIROZ BAALC CGA RNF183 SYT13 LRRC10B C1QL1 PCSK1N NEUROD4 NPTX1 FFAR4 SCG3 SNAP25 SCG2 ECEL1 KCNF1 CALCB AGT TSPAN19 GNRH2 ENTPD8 SMIM22 ATP1B1 FXYD2 FOLR1 INSM1

Column: mmc7.xlsx-Table_S6-Unnamed_7
Genes (90): IFI27L2 GPR174 NCOR2 CD53 CD37 CRIP1 CYBA TUBA4A TMSB4X GPSM3 CD247 CD2 LTB NCR3 LCK CX3CR1 ARHGAP30 FASLG PFN1 SH3BGRL3 KLRF1 IL2RG CORO1A CD52 APOBEC3G SH2D1A IL27RA PSMB9 CYTIP CXCR3 KLRD1 IL32 GZMK GIMAP7 GZMH HLA-B CD5 SH2D2A PDCD1 CST7 MEI1 LAT CTSW PRF1 TPT1 PTPRC HLA-F BTNL8 PYHIN1 S100A4 FGFBP2 HCST HLA-E CD8A CD7 GNLY ARHGDIB CD8B RIN3 CHI3L2 IFITM1 GZMB TRAT1 GZMA CXCR4 CD27 HLA-A SIT1 HLA-C SIRPG RHOH MYL12A SUSD3 CD48 CD3D RAC2 CCL5 GMFG SLA MYOM2 SASH3 TBC1D10C CD3E NKG7 ICOS CD3G ISG20 B2M UTS2 KLRB1

Column: mmc7.xlsx-Table_S6-Unnamed_8
Genes (98): TDO2 CFH CAV1 HLA-DPB1 HLA-A HLA-B BGN MYL9 MGP CHRDL1 EGFL6 PDE5A PPP1R14A AEBP1 CCDC102B CD74 SERPING1 ADGRA2 KCNJ8 ZEB2 COL1A1 APOE PCOLCE NID1 COL6A3 COL1A2 TNC KCNE4 PDGFRB TMEM176A PLAC9 RGS5 LAMA2 PLTP CYGB LAMP5 DPT HIGD1B MFGE8 GAS6 CALD1 SERPINF1 TIMP2 GSN VIM PMEL FAM162B CCDC80 TIMP1 THY1 FOXS1 COL6A2 C7 TNNT3 HEYL PLXDC1 IGFBP7 SPARCL1 FRMD3 COL4A1 COL4A2 FHL2 C3 LTBP4 RBP1 APCDD1 BST1 COXFA4L2 FBN1 FCGR3A LPL TFPI CPM ACTA2 SEPTIN4 LUM OLFML3 LHFPL6 HLA-DRB1 MNDA COL14A1 FILIP1L SPARC EMILIN1 IGFBP4 FBLN1 COL18A1 C1S ITM2B CST3 CD248 WFDC1 COL3A1 MYLK NOTCH3 GGT5 PRRX1 A2M

Column: mmc7.xlsx-Table_S6-Unnamed_9
Genes (97): RP1 DNAI7 COX5A CFAP45 FAM81B S100A11 AGR3 C11orf97 DNALI1 RIBC1 SLPI PIERCE1 CIB1 KRT19 TGM3 ADH6 KLHL41 CCDC170 IFT22 MUC12 CCN3 CDHR4 SLC27A2 TMX4 CFAP276 CFAP90 TPPP3 USP27X NUPR1 ZMYND10 IL1R2 LRRIQ1 CIMAP3 ENKUR RSPH4A SPEF1 CTXN1 CDHR3 CCDC146 CFAP96 CFAP77 GRIN3B CIMAP1B PRUNE2 CFAP300 IHH METRN CAPSL CACNG1 CFAP144 FOXJ1 CES4A TUBB4B LRRC46 CALML4 ARSJ WDR38 TMEM59 CWH43 C2CD4B IQUB ZBBX S100A10 CIDEB SMIM41 ENPP5 JHY CETN2 PRR29 DNAH11 CD24 NUCB2 RSPH1 PSENEN CFAP184 CABCOCO1 TSPAN1 CAPS CALM1 LRRC10B DNAAF11 AGR2 CFAP157 MAP3K19 CDS1 CFAP126 PPIL6 CFAP43 KRT8 ROPN1L SPATA4 CRABP2 MORN5 CFAP206 CFAP299 CFAP141 DRC7

Column: mmc7.xlsx-Table_S6-Unnamed_10
Genes (96): ARHGEF15 ACVRL1 MMP28 KLRF1 ITGA6 SLCO2A1 COX7A1 PALMD PECAM1 HLA-E CLDN11 PTPRB FAM167B KANK3 HLA-A MALL DPEP1 ARHGAP31 PRSS16 TNFSF10 RAMP3 FBLN2 ADGRG6 GBP4 HSPG2 CLEC14A GIMAP7 A2M TAMALIN NYNRIN CLDN5 VCAM1 HLA-C RNASE1 ANO2 IFI27 TGM2 GJD3 PCDH17 EMCN SNCG EXOC3L1 APLNR CDA GNG11 PCSK5 LMO2 TIE1 HYAL2 HTRA1 ITM2A RASIP1 HLA-B IL33 PSMB9 LPAR6 GRAP PLVAP IGFBP4 CCDC69 FOXF1 ABCB1 MMRN1 THBD ACKR1 PRCP ENG ZNF521 ECSCR RAMP2 JAM2 ERG PRSS23 LIMS2 CALCRL ADGRL4 SOX18 SLC52A3 NOVA2 SRPX2 NOSTRIN FAM110D MECOM ADIRF CYYR1 PGM5 ADCY4 VCAN LEF1 SELP ETV5 DIPK2B VWF EPB41L4A CTAGE9 CCL14

Column: mmc7.xlsx-Table_S6-Unnamed_11
Genes (93): JUNB XBP1 RHOB GDNF CEL PPP1R1B SERGEF TOX3 BEST3 ASRGL1 PCP4 ETS2 CEBPD CD24 HOPX ATP1B1 RAB25 CIROZ STEAP4 LMO3 ERBB4 KLK12 ARX NCAM1 TENT5A ELF3 UBC EIF1 SAT1 PRSS22 ID3 H3-3B ID1 APOL4 BCL3 CHD7 GNA14 TMEM158 MPPED2 CAMK2N1 NTN4 PHLDA2 GUCY1A1 PERP SDC4 BHLHE22 NOL4 CST3 SCD5 SEZ6L2 ATF3 RAB2A KCNJ2 CREG2 MTURN CLDN4 SRGAP1 CPS1 WNT11 TSPAN8 ZC2HC1A SULT2B1 SYT1 JUND CALB2 KCNC2 SCN3A CHMP2B NRXN1 FAM13A GDF15 NDST4 HLA-C SERPINI1 GADD45G CTSV KCNJ6 ASCL1 RUNX1 KCNMB4 RGS16 DLX5 GABRA2 FGFR1 SOCS3 ZFP36 NCOA7 LAPTM4B MAEL TUBA1A REXO2 HSPA2 H3-3A

Column: mmc7.xlsx-Table_S6-Unnamed_12
Genes (99): HLA-DMA SPP1 CD74 SERPINB1 AIF1 IFI30 FCER1G FPR1 TYMP NCKAP1L ACTB APOC1 ARHGAP31 LAIR1 GBP1 TYROBP CTSD C1QC FGL2 ANXA2 SLC8A1 HLA-B C1QA LYZ CCL4 DENND3 HLA-DRA LILRB2 TREM2 CYBA CTSZ ETV5 SLCO2B1 CPVL CD86 GPR34 C3 CCL3L1 C3AR1 MS4A6A SPI1 CSF1R HLA-DRB1 FOLR2 GATM RNASE1 CD14 FCGR2A ITGB2 ABCA1 CALHM6 TMEM176B CTSS CTSC LGMN MS4A7 HLA-DPB1 IGSF6 SCIMP HLA-DQB1 A2M CD33 CXCL9 RASSF4 TMEM176A NFAM1 ADGRG6 F13A1 HLA-DPA1 HLA-DMB CD163 FYB1 FTL CSF2RA CYBB IER3 TMSB4X STAB1 CD68 PSAP DEPDC7 C1QB ARHGDIB FCGR3A LAPTM5 VENTX LITAF CTSB LY86 CCL3 UCP2 HLA-A SLC16A3 PLCB2 MARCKS TLR7 ITM2B GPNMB APOE

Column: mmc7.xlsx-Table_S6-Unnamed_13
Genes (98): RPS15A RPL23 RPL29 RPL18A RPS20 CHCHD2 RPL36A RPL32 RPL36 RPL27A PFDN5 RPL12 RPS27 RPS3 RPS6 RPS19 EEF1G RPS10 RPL22 RPS5 RPL18 RPL41 RPS11 PPIA ACTG1 RPS25 RPL37A RPLP1 TOMM7 RPLP0 APRT RPS26 RPS15 RPL39 RPL21 SLC25A6 RPS7 RPSA BRI3 NACA RPS2 COXFA4 RPL8 RPL30 ATP5MC2 RPL13 RPL24 COX7C RPL17 UBA52 FAU RPS28 RPS24 RPL9 RPS9 RPS8 RPS14 RPL11 RPL7 RPL38 UQCRH RPS4X RPS27A RPL7A RPL37 RPL19 RPS16 RPL28 RPL6 RPL13A RPL10A RPS4Y1 RPL26 RPL27 DBI RPL10 RPL35A NME2 RPL14 RPS12 NPM1 LDHB RPL34 RPL31 RACK1 BTF3 EEF1A1 RPLP2 RPS29 RPL35 RPS18 RPL5 RPL15 RPL23A RPS3A RPL3 RPS23 RPS13

Column: mmc7.xlsx-Table_S6-Unnamed_14
Genes (93): MTMR11 SNCG CYB5A LEAP2 SLC38A7 NHLRC1 TFPI SQSTM1 NQO1 SELENBP1 FAH PDZK1IP1 ARHGEF26 ASGR2 HHEX ZNF572 CFH CP ADAMTS17 PLLP SERPINA1 CDA AKR7A3 SELENOP LGALS4 CHCHD10 LY96 AKR1C1 AKR1C3 KDM4C FDPS EGFR SLC25A30 APOC1 CGN IL32 SLC41A2 AK8 ELOVL7 COXFA4L3 C2 HSD17B6 OPTN LTB4R KDELR3 CES1 SLC35D1 TF SPINK1 TTR TP53I13 GNG12 SERPINA3 PARP14 ACY1 RBP4 TMEM176A ITM2B CRYZ B2M S100A10 ONECUT1 IL6R ORM1 PTGR1 ORM2 GOLT1A STOM AK4 HMGCS2 HERC5 NDRG2 TMEM176B GSN FGGY QPRT GATM CHRDL2 HEXA TEAD3 XAF1 APOM MGST1 APOE HP FTL UFSP1 SPP1 CYP2D6 TJP2 DAP3 ZNF655 DPP4

Column: mmc7.xlsx-Table_S6-Unnamed_15
Genes (70): ATF6 STC1 SCG2 ADRA1D KCNJ12 ESCO2 SMC4 IGLON5 PROC GOLGA8N FGFR3 SMC1B ZNF521 ACVR1 ATAD2 PTH2 GFY CNTNAP2 RPS6KA5 ZP1 LAMA3 IRGM NPTX2 TCEAL2 HILPDA PLAU TCN2 STAC3 LRTM3 CLGN CDKN2D HSF4 PLOD2 BEND7 NYAP1 EXO5 ZNF169 NOS2 ECM1 PNPLA3 SMOC1 KLHDC7B FBXO45 STKLD1 FZD8 RPH3AL KLK1 PKIB FXYD3 HRH1 ARG2 STMN4 GINS4 C7orf57 CEMIP GARIN5B STEAP3 DOC2B YPEL4 PRRT4 SCN4B RASGRP3 S100A14 EDA ATRIP KLK11 ANXA9 ANKRD33B AMDHD1 PLEKHG6

Column: mmc7.xlsx-Table_S6-Unnamed_16
Genes (76): CCL2 PRSS56 CALML3 NUDT4 SERPINI1 DPYSL3 MEGF6 TRIM5 PTPRO SOX2 TMEM158 IFI27L2 GRHL2 CNTN1 CDK6 CLIC5 ODC1 ALX4 SLITRK6 NID1 TIPE3 RUNX2 AOPEP AVIL NOTUM ASPSCR1 PAPSS1 DSP ARTN HOXB9 VEGFD NAIP RFTN2 ECEL1 PRAME FGF19 APCDD1 HUNK LYPD6 AJAP1 GRTP1 SLC16A3 GASK1B TSKU CHL1 IL17RD POF1B HOXC9 CPED1 GLIS1 RBP1 SDR16C5 ARSJ CAVIN2 EPHA6 RPS4Y1 KITLG PPP1R1C VWA2 FKBP10 TDO2 SLC25A48 TCF4 CD47 GJB1 GOLIM4 KREMEN1 RASSF9 IFI27 LRRTM1 SLC30A3 RELL1 MYRF FGF20 DBH ID3

Column: mmc7.xlsx-Table_S6-Unnamed_17
Genes (81): SMIM31 DNAH5 RGS17 RETREG1 PABPC5 ACP3 MAOA TCIM SMIM1 STX19 MECOM GHR SESN3 PDLIM3 EDA EGFL7 PRR16 SAMD13 SMCO4 OR51E2 TMC5 MIPEP RORB SLC45A3 TIMP4 CFAP69 PLPP1 NHLRC4 COLEC12 CHST9 GARNL3 GPR160 GARIN4 SPON2 SFTPA2 GATA2 NIPSNAP3B MATN2 SIDT1 GP2 BRINP3 ZBTB42 STEAP1 TTC6 LUZP2 MCCC2 ERG RAB27B ARHGAP6 STXBP6 TSPAN8 VSTM2L SLC30A4 SI MTUS1 CWH43 MS4A8 CPNE4 SLC37A1 ELF5 STEAP2 AR ADCY2 FOLH1 BCAS1 IRX4 NKX3-1 NAALADL2 MEP1A SUCNR1 SPDEF KLK4 FOXJ1 SHISA9 ADRB2 C1orf116 ATP2C2 PLN ARHGAP28 PLA2G7 AMACR

Column: mmc7.xlsx-Table_S6-Unnamed_18
Genes (78): LMOD1 THY1 FN1 COL6A2 BMP1 MMP14 HTR2B PLCL1 SYDE1 COL1A2 MATN2 CCN2 BTBD19 CDH11 CDH13 ADGRA2 ECM1 MEIS1 HTRA1 COL5A1 COL4A1 MGP PLXDC1 COL6A3 CCDC152 OLFML2B UACA CYGB RHOJ TNFRSF12A SULF1 C1QTNF6 ECM2 DENND2C BGN AGPS COL8A1 GARIN4 NOTCH3 C1R SYNPO FMOD TNS1 CCDC102A AEBP1 WDR53 POSTN COL4A2 GOLGA8R TSPAN2 AGT NUDT18 ITGA1 WWTR1 ACVR1C ADAMTS6 COL5A2 ADAM32 TRANK1 FBN1 PIM3 COL3A1 GLT8D2 TIMP1 CALD1 IFFO1 PXDN GUCY1B1 IGFBP7 PTGES TM6SF2 COL1A1 LDLR ACTG1 COL18A1 LRRC32 SSC4D OLIG2

Column: mmc7.xlsx-Table_S6-Unnamed_19
Genes (75): NHLH1 AKT3 SRGAP1 PCSK1 CHD7 ELAVL4 FRMPD2 IGFBP5 DCX AKAP1 ZFHX4 FAM184A RTN4 RASD2 NTNG2 RGMA IDE EFNA5 CHGB HSF2BP SLC6A15 KIF21B GPM6A ZNF239 RPL23 SYCP2L NDST1 ADCYAP1 SHANK2 TP53I11 CADPS TOX MEIS2 DNER SOX4 KCTD8 SOX9 ZFP69B C3orf80 MGLL PCLO SLC2A12 EME2 LRRC3B IGLON5 BET1L GALNS KIAA0408 SLC16A4 ZFYVE28 CAMK2N1 NEUROD1 CITED4 CELF2 UGT8 TMEM63C FAM151B PLCD1 RAPGEF5 NDFIP1 ZNF564 SHISA2 BTBD17 JAKMIP3 ASIC2 BFAR C2CD4A TUT4 HOXB13 FOXO3B CXXC5 ADGRA3 BPTF TBKBP1 GK5

Column: mmc7.xlsx-Table_S6-Unnamed_20
Genes (73): PPP1R1C ERVMER34-1 CACNB4 NPIPB11 ZFP2 ANGPT2 CDC14B DEF6 IFFO1 GATA3 ZNF385B FGF20 IKZF1 BIRC3 CASP7 PCDHGA2 IPCEF1 ST8SIA1 ALDH1L1 ADAMTS6 ALG1L2 HOXC5 KDR IKZF3 TCEAL2 LRATD2 TNFRSF10D PLCL1 PTPRC IQGAP2 CFHR3 MSRB3 BCL11B DENND2D GBP4 LYG2 GPSM3 MAPK4 POU3F3 RNF125 ZIC1 INPP4B IL16 ADAM8 SLC26A4 RFTN2 SIT1 CABP1 PACSIN1 RASSF9 IL13RA1 EVI2B IL20RB MOBP ERBB3 SPMIP1 TMPRSS4 SLFN11 CNN2 BMP1 SAMSN1 ARRB1 TRAF1 NID1 BTC AKNAD1 CPLANE2 KCNQ5 PLEKHN1 POF1B CSF1 EFCAB5 MLEC

Column: mmc7.xlsx-Table_S6-Unnamed_21
Genes (82): TOX3 SACK1D CCDC148 PLCXD1 FAM124A TWIST1 FGF2 A4GALT ULBP1 ODC1 MLLT3 SAT1 CHAC1 C22orf31 LANCL2 KLF5 ALDH1A1 BIN3 CHMP4C NUDT4B MAP1LC3B ULBP2 NR2F2 MTMR10 SCIN F8A3 KRT19 CORIN DENND2C H3C6 EIF4EBP1 H3C1 SMS SLC3A2 SOX2 TGFB2 TMC7 FAM43A IL23A MAP1LC3B2 FZD10 BMP4 ZFAND2A TCN2 IRS2 FAM89A HOMER2 NSMF FOXL2 FOXQ1 DKK1 LRAT SEL1L3 TSHZ2 CDKN1C ADAMTS9 LYN ZFP36L1 KCNH8 NRROS LRATD2 SYT6 ZNF169 TIPE3 KDR ADRA2C TLR4 AREG C17orf107 FGF3 GJB1 SPRY2 KLF3 S100P CCDC149 ALDH1L1 ZNF275 PLLP H2AC4 ID1 TUBB2B SOCS1

Column: mmc7.xlsx-Table_S6-Unnamed_22
Genes (92): NMU NUCKS1 PARPBP HES6 FOXN4 MYORG SACK1D TPX2 BUB1 FBXO43 HP1BP3 CBR3 ASPM CDC20 KIF18A CKS2 HMMR NUSAP1 GPSM2 DEPDC1 NUF2 KIF23 NCAPD2 CKS1B CCDC88A UROC1 CDCA2 GTSE1 AURKB SPDL1 SGO1 KIF14 DYNLL1 TOP2A CDKN3 PRC1 KCNG1 PIMREG CALM2 CKAP2 CABYR NCAPH RUMY4 CENPA G2E3 CENPE GFY UBE2C KNSTRN PLK1 PSRC1 KIF20A CRIP3 AURKA KIF20B CDC25B TRIM59 TTK CDKN2D TUBA1C PIF1 BIRC5 SGO2 TUBB4B CKAP2L CHST13 CCNB1 ECT2 GAS2L3 NEK2 CEP70 CCNA2 UBE2S KPNA2 ARHGAP11A HAPLN1 ARL6IP1 KIF2C CDCA8 PCP4 CCNB2 JPT1 PTTG1 CENPF KIF4A CDC25C PRR11 UBALD2 CDCA3 SMC4 CDK1 CEP55

Column: mmc7.xlsx-Table_S6-Unnamed_23
Genes (82): VSNL1 PRLR BMP4 RAET1L PORCN PLAU TGFA PDGFC CALB1 SPARC PRR5L NECTIN4 LYN FBN2 WNT5A SNORC PLB1 ITGB4 TNFRSF18 SMPDL3B FGF2 SLCO4A1 SLC40A1 SLC7A11 NTRK2 PON2 RYR1 CD47 CXCL14 CLIC3 BOC BTC KIF26A PCDH18 TNFRSF25 S100A6 ITGA6 DIO3 SLC2A1 LGR6 FOSL1 ITGA2 ARHGAP24 PERP YY2 FBXO15 FRRS1 MACF1 CPLANE2 S100A16 ILDR1 SDC1 HAPLN3 HS3ST3B1 F13A1 GPAM SEMA5A B3GLCT LAMC2 PPP1R3B ALDH1A1 APCDD1 GABRB2 PMEPA1 FERMT1 C2CD4C S100A4 ITGA5 SOX13 ACVR1 PTCH1 FLT1 AHNAK2 SYTL5 TSKU SEL1L3 CDH2 CDKN2A TCN2 LAMC1 TIMP3 LY6G6D

Column: mmc7.xlsx-Table_S6-Unnamed_24
Genes (78): SERPIND1 UPP1 RPS5 RRAD SHISAL2B FFAR1 CPN1 PCK1 FHL2 RPL26 CRYAB CCL26 DUSP2 EEF1A2 ISG15 UBC DNAJB1 IER5 FXYD7 CCER2 HRH1 RPS4X EEF1B2 TCEAL9 NEK8 GBP1 HSPA5 EIF1 OBSCN FAM110D HSPA6 RPL10 HSPB1 RPS18 L3MBTL2 NPM2 BLOC1S5 FCMR ANKRD54 IER5L VHL LRBA ACTG1 ECM1 PHLDA2 H2BC11 HSPA1A RRP12 PPP1R15A LAIR2 PPP1R27 PHF19 C7orf57 DDIT4 FBXL22 ATP6V1F RPS21 UBB RPLP1 HSPA1B TNFRSF12A LMTK3 ERN1 CYSTM1 HSPA8 HSPA12A HMGCS1 GDF15 GPR6 BAALC BHLHE40 RBCK1 STAC2 AMDHD1 RPS15A DDIT3 GRM7 TDP1

Column: mmc7.xlsx-Table_S6-Unnamed_25
Genes (92): RAD51 SHD CLEC2D ESCO2 H2AC17 RNASEH2A CCNE2 H4C3 SMC2 JUNB CLSPN ORC6 TCF19 SLC16A6 PCLAF E2F8 DHFR HMGN2 H1-5 HMGB2 ASF1B H2AZ1 E2F2 DUT DTL C1QTNF2 E2F7 SHISAL2B DYNC2I2 TMEM106C CARHSP1 ACOT4 TYRO3 H2AC14 HPSE EZH2 ZWINT ATAD2 LZTS1 MEF2B FBXO5 SUV39H1 PTMA TK1 IER2 CSPG5 TYMS H3C1 RAD51AP1 NIBAN1 RRM2 CDC6 C1QL1 DEK SIVA1 SLC27A3 PRC1 SPSB4 TUBG1 RRM1 KIF15 H2AC12 HNRNPAB TUBA1B ATAD5 TUBB KIFC1 H2AX PSMC3IP FAM111B PKMYT1 PRRT4 IL17RB TMEM233 SPC25 P2RX3 GABRD BRCA1 AURKB GINS4 POGLUT3 BLM MYBL2 PCNA CENPM NUSAP1 TNFAIP8 CPN1 CENPU IFT25 UBE2T FEN1

Column: mmc7.xlsx-Table_S6-Unnamed_26
Genes (97): TMEM134 HSPD1 RPL36 DNAJB1 RPL7A RPL37A CYP1B1 PGK1 ANKRD37 SLC45A3 TRPM8 MBOAT2 RPS7 BNIP3 SIGMAR1 GADD45G DPP4 SEC61G IER2 IFT57 IGF1 RPL35 RPS2 PGAM1 RPL10A RPL29 TACSTD2 RPL18 DDT STOML2 NR4A1 RPS19 EIF4A3 RPL13A RPL17 ELOVL1 TMPRSS2 FABP5 MZT2B VDAC1 RPL41 RPL27 RPS28 RPS21 GDF15 JUN ATP5F1D RPS10 STEAP1 RPS5 NME2 FAM162A HSPB1 ATP5MC3 HEBP2 ENO1 FAAP20 DDIT4 EGR1 HSPA1A RPL23 LDHA RPS18 JUNB CKB MCCC2 HSPA8 RPL13 RPS15 NKX3-1 CYP4F8 RPL19 FOS AMACR RPL18A GAPDH DCXR CLDN4 ODC1 APRT KLK2 HSP90AB1 ERGIC1 PRDX1 UQCRH PKM ZFP36 PLPP1 HSPE1 MIF CITED2 KLK3 RPLP0 ASAH1 PTGR1 TPI1 DBI

Column: mmc7.xlsx-Table_S6-Unnamed_27
Genes (98): IL6 CCL3L1 PMP22 HLA-DPA1 VIM SPP1 FCGR1A LILRB4 OLR1 FPR1 CAPG CTSS CSF2RA IL4I1 HLA-DRB1 CTSD CLEC5A SLC43A3 TLR1 FCGR3A APOC1 CCL3 CALHM6 PLIN2 TMEM176A MS4A4A LYZ APOC2 HLA-DRA TMEM176B FTL MS4A7 CD68 APOE BCL2A1 IL1B HLA-DQB2 CYBB IFITM3 ITGB2 A2M C1QA TREM2 GPR183 CD74 C1orf54 C1QB HLA-DQA2 TLR2 CA2 CD14 P2RY6 HLA-DPB1 CD300A LST1 FCER1G ST3GAL6 CCL4 PTGS2 MS4A6A S100A4 OLFML3 SPI1 CTSB S100A9 FCGR2B CTSC ABCA1 TYMP C1orf162 TYROBP CD86 FGL2 GPNMB ALOX5AP MSR1 PTAFR C1QC IGSF6 IFI30 TLR4 HLA-DQA1 MNDA GPR84 CCL4L2 TFEC LGALS1 AIF1 SERPINA1 RGS1 COXFA4L3 LY96 HLA-DQB1 TLR7 MMP9 PLAUR FCGR2A HCK

Column: mmc7.xlsx-Table_S6-Unnamed_28
Genes (99): RNF19A HOPX TSPAN13 TMX4 MDK STMN4 SCG2 RGS4 CNTNAP2 SYT13 PCSK1N SYT4 ARHGAP18 ATCAY CPE CLSTN2 DACH1 VGF PPFIA2 PODXL CHGA MAP3K20 GNAS GPR22 SPOCK1 CACNA2D1 PEG10 SCGN LUZP2 RFC1 APOD SCGB2A1 KIF1A ATP8A2 SYTL5 HSPA4L AMIGO2 ANKRD30A NELL2 INSM1 F3 LRRN2 KCNK3 STXBP1 SYT11 SCG3 CHGB CAST AREG TUBA1A FGF12 CD24 PCSK1 VPS13C SERGEF MLLT11 PRUNE2 SCD5 CDKN2C PAM MAP1B DST SLC7A2 GUCY1A1 CDC42EP3 NEURL1 TUBB3 JAKMIP2 GNG4 BMERB1 SEZ6L2 TENT5A ENO2 SDK2 CELF4 CST3 APLP1 IGSF21 PGR HIPK2 CEACAM5 COL22A1 NOS1 BHLHE41 DNAJC12 TMEM150C APP KCNE4 KLK11 BRINP2 DPYSL3 DDC THSD7A TMEM59L DNAAF11 ATP1B1 SPINK2 ACP3 NICOL1

Column: mmc7.xlsx-Table_S6-Unnamed_29
Genes (100): PLA2G2A SAT1 GBP2 IL32 HLA-B CP SELENBP1 IFIT3 GPRC5A TCIM PLAAT4 OAS1 ISG20 HLA-C APOL1 PSMB10 PI3 IFI44L STAT1 WARS1 RNF213 B2M IFIT2 UBE2L6 FLOT1 IFI6 SLC44A4 BIRC3 IFIT1 NPC2 MUC1 ASRGL1 SP100 RSAD2 FXYD3 SECTM1 NOX1 TSPAN15 CMPK2 PSME1 NUPR1 OAS3 SCUBE2 APOL6 LRG1 BACE2 MT2A LAMB3 PDZK1IP1 TAP1 UBD OPTN CD63 LGALS3 SOD2 S100P SP110 LGALS3BP TAX1BP3 SHFL GBP1 GBP4 TSPAN1 SELENOM REXO2 IFI35 TMEM140 CXCL10 XAF1 FAM3D S100A11 FTH1 HLA-DRA MX1 DDX60 TNFSF10 CD74 LCN2 PTGES TMC5 PSMB8 SERPINA3 PPT1 HLA-DMA CD82 TAPBP NMI CFB TNFAIP2 RTP4 ISG15 PLSCR1 CASP8 HLA-E PIGR AGR2 ANXA2 PSMB9 BST2 PSME2

Column: mmc7.xlsx-Table_S6-Unnamed_30
Genes (99): CDCA5 ASPM NUSAP1 DEK DEPDC1 MKI67 PTTG1 BIRC5 CDCA8 CDCA3 CENPW TOP2A PCLAF CENPM NUCKS1 NDC80 ASF1B CDK1 SKA1 TUBA1B CENPA ARHGAP11A PRAC2 NEK2 RACGAP1 CCNA2 CCNB2 CKAP2 SPC25 LSM4 TTK DGKG KIFC1 RRM2 SKA2 TK1 CKAP2L PRC1 RAD21 UBE2C CDKN3 CENPF TMPO AURKA CCNB1 ECT2 UBE2T SMC4 H2AZ1 PRR11 CEP55 SGO2 TPX2 OIP5 TUBB GTSE1 KIF11 HJURP MELK KNL1 RAD51AP1 HMMR KPNA2 DLGAP5 ORC6 H4C3 CKS1B PIMREG CDCA2 UBE2S SACK1D ARL6IP1 DTYMK HMGB2 SGO1 TACC3 STMN1 KIF2C PKMYT1 HMGN2 MAD2L1 GAS2L3 H2AZ2 ATAD2 C21orf58 MND1 ARHGEF39 TYMS CDC20 PLK1 CBX3 GPSM2 TUBA1C PBK NUF2 CENPU BUB1B HMGB1 ANLN

Column: mmc7.xlsx-Table_S6-Unnamed_31
Genes (94): SH3BGRL3 CCR7 CORO1A CD53 CCND2 ARHGAP15 OSBPL3 IL2RG CCL5 CD3G WIPF1 LTB NCOR2 TNF CYBA CD3E CARD16 SIRPG P2RY10 ITM2A MS4A1 EVI2B HLA-B LCP2 ARPC1B RAC2 CRIP1 CD52 HCST ZBTB32 CTLA4 GIMAP7 ATXN1 CD7 ARHGDIB FXYD5 CXCR5 RGS1 DNAJC15 COL6A3 PRDM1 SRGN RHOH LAT CD27 TIGIT ALOX5AP IFITM2 CLEC2D CXCL13 CD69 CD2 VIM SH3KBP1 CD3D ACTB RPS4Y1 SH2D2A GSTP1 IFI16 S100A4 SH2D1A CD48 CD37 CST7 TNFRSF1B IL32 RGCC SYNE1 LCP1 HLA-A LAPTM5 TMIGD2 APBB1IP EMP3 SAMSN1 GMFG TMSB4X LCK SERPINB1 SELL RPLP2 LSP1 ETS1 TPT1 GPSM3 LTA LDHB ANP32E CHI3L2 PTPRC APOBEC3C FYB1 ICOS

Column: mmc7.xlsx-Table_S6-Unnamed_32
Genes (93): CMTM8 TMEM61 DYNC1I2 CALM1 STXBP6 CACNA1A FGF14 ESPL1 CD24 LDLRAD1 HES6 KRT20 SUMO2 ST18 PROX1 CRACDL NPPA NR0B2 KLK11 SLC38A6 ADGRG1 HOXB7 SMOC2 PHGR1 TFF3 SCG3 PPP1R14B HOXB5 TSPAN8 MET ETS2 COTL1 MYOM2 ABCA3 KCNH8 ASCL1 CYSTM1 RASSF6 RET CEP15 ADARB2 NOL4 LGALS3BP SOX2 EML4 CCSER2 LFNG NUAK1 SLITRK6 TMEM171 DSTN SCN3A PHACTR3 CRMP1 CEACAM6 ZACN SELENOW ADAM33 FOXA2 NPTX1 ITIH1 KCNH3 NKX2-2 APP RBP1 BIK ENC1 TMEM100 CXXC4 RNF183 SCN9A CA8 CALCB CAMK1D TUBA1A LRRIQ1 NAAA BMP7 RTN1 SLC35D3 PLN ITGB1 PEMT SEPTIN11 NEURL1 RGS17 TMEM14A PMEL TGM3 NSG2 SYT1 OPRD1 SEC11C

Column: mmc7.xlsx-Table_S6-Unnamed_33
Genes (96): RUNX2 CERK VSIG8 TRPS1 MFSD11 MFAP2 WNT5A APCDD1 BAG2 FYN PRSS23 CHST11 KIF26B KRT23 SP6 PARM1 SPAG6 GJA1 CDH13 MT2A CRYBG1 TPD52L1 ISM1 FARSB SSTR2 KRT28 PTPN21 PRDM1 ACTN4 CACNA2D3 GNAS ITM2B COMT SORBS1 ADAMTS19 ROBO1 BMP4 APBA2 BMP6 LY6G6D FNDC3A FAM107B ANKRD29 LHFPL2 GGH TGFA MAF SPOCK1 MAN1A1 QPCT HS6ST3 LSAMP FLNB FHOD3 RHOQ VAMP8 CDX2 MUCL1 ENTREP2 TACSTD2 NBAS ZNF750 GLCE RCAN2 MDFI INSIG2 MSX2 FGF19 MTSS1 DLX3 SLC7A11 KRT39 CRABP2 CNTN1 MIMS2 ARL4C RAB6A ITGA1 LGALSL PDE4D CTSZ NELL2 RHOU SLC1A5 SFN LGALS3 FRMPD1 SGMS2 FGF4 DYNC1I1 UNC5B COTL1 MIPEP EDN3 LRATD1 SLC20A2

Column: mmc7.xlsx-Table_S6-Unnamed_34
Genes (97): RPLP0 RPL31 RPS2 RPL23A RPS4X RPL5 RPS11 PCCA RPL3 TOMM20 RPL7 RPL12 RPL13A RPS3A RPS5 RPL27A RPS18 RPS17 RPL27 RPS25 RPL19 EEF1D RPL7A RPS29 ODC1 RPL38 FBL RPS27 RPL37A EEF2 RPS13 RPL35A EIF3H SLC25A6 RPL24 RPL11 RPS6 RPS14 EEF1B2 BTF3 RPL10A RPL10 RPL28 RPL37 RPL18 RPS24 RACK1 GSTP1 ADIPOQ RPL15 RPS7 RPL30 RPL35 RPL32 HMGA1 RPLP2 RPS19 RPL26 RPS23 RPL23 RPL29 RPL21 MIF RPL14 NACA RPS27A EEF1A1 RPL8 RPS9 RPL22 RPL41 RPL36A RPSA RPLP1 PABPC1 RPS15 RPS28 RPS15A PPP1R14B RPL18A RPL9 RPS21 RPL4 RPS16 RPL6 RPS20 NOP53 EIF3L RPS8 RPS12 RPL36 TOMM7 RPS3 RPL13 RPS10 RPL34 EIF3E

Column: mmc7.xlsx-Table_S6-Unnamed_35
Genes (96): ITGB2 CYRIA KCTD12 HLA-DRB1 SLCO2B1 CSF3R HLA-DPB1 SOD2 FCGR2A FCGR2B MS4A7 LRRC25 MS4A14 MSR1 CD68 CLEC7A CTSB FCER1G PLAUR TYROBP BCL2A1 CXCL3 HLA-DMA GPR34 FCGR3A HLA-DMB FPR1 CMKLR1 MPEG1 APOE ARHGDIB GPR183 CD74 IL10 LYZ C1QB HLA-DRA CTSD PILRA RGS18 TREM2 HLA-DQB1 FYB1 RNASE6 SIGLEC9 CD300E C1QC CCL4L2 PLEK G0S2 C5AR1 LST1 SLC31A2 CCL3 MARCO FTL HLA-DPA1 HLA-DOA LAPTM5 CD86 ADA2 C1QA TNFAIP8 AIF1 SLC7A7 HLA-DRB5 TNFSF13B CTSS SRGN IL18 VSIG4 SIGLEC7 C3AR1 OLR1 GIMAP4 CD4 SPI1 CCL3L1 ADAP2 FCGR1A IL1RN IGSF6 GPNMB APOC1 LILRB2 IL1B LILRB4 HLA-DQA1 GMFG CD14 CD84 COXFA4L3 PLTP CCL4 MS4A6A CCR1

Column: mmc7.xlsx-Table_S6-Unnamed_36
Genes (97): CAV1 SFRP2 SULF1 LUM COL6A1 CLMP CYGB EFEMP2 FSTL1 COL1A1 SFRP4 ASPN CCN2 SLIT2 TPM2 COL1A2 TAGLN COL4A2 PDGFRB SRPX2 RAB31 APOD SPARCL1 COMP COL10A1 PIEZO2 COL6A2 CALD1 SPON2 NNMT INHBA FMOD HSPB6 NDN COL8A1 SSPN DKK3 FBLN5 POSTN ITGA11 COL4A1 LTBP4 CD248 NEXN PLAC9 CFH OGN PRELP TMEM119 AEBP1 HHIP PODN BGN VIM SERPING1 DCN RARRES2 RGS5 C11orf96 SOD3 ITIH3 FILIP1L MYL9 COL5A1 COX7A1 COL6A3 COL5A2 CAVIN3 TIMP1 ADIRF HTRA3 OLFML2B MGP CNN1 PLXDC2 CXCL14 IGFBP5 CAVIN1 SELENOM SPARC FOXS1 VIPR2 MMP13 C1S COL3A1 THBS2 PCOLCE TPM4 FRZB LGALS1 PPP1R14A IGFBP7 A2M THY1 THBS4 NRK ACTA2

Column: mmc7.xlsx-Table_S6-Unnamed_37
Genes (87): FAM167A SPINK9 KRTAP8-1 KRT31 TM4SF1 LY6D FOXN1 FABP5 PSCA SERINC2 LAMA4 WIPI1 PLD3 ZBED2 ITGB5 LGALSL PPP1R14D SBSN SIRPA PPP1R2 TNFRSF11B UBE2QL1 KRTAP3-1 DENND3 CST6 GJB2 CAST CLIC3 KRT81 SLAMF8 ASPG IGFN1 SMIM5 C15orf62 CCL20 ALPP HEPHL1 SERPINE2 CTDSPL PKP1 CSDC2 CHI3L1 GGH CCR3 TRIM15 S100A9 SLC38A3 TLCD1 S100A3 NPR3 NRG2 KRTAP11-1 GPRC5D DSC2 FBXO32 CDKN1A PHOSPHO1 MEF2C NPTX2 PSORS1C2 GOLGA7B CCDC33 MAB21L4 PHLDA3 MFSD11 CDSN ABAT PRR9 CLDN1 PPL SPINK7 UPK2 KRT83 CKB PLD1 ATG9B TCHHL1 S100A16 ENC1 MT4 SPACA3 ERVW-1 GM2A BARX2 KRT86 PRSS22 DSG4

Column: mmc7.xlsx-Table_S6-Unnamed_38
Genes (100): CENPE MXD3 PHF19 MND1 UBE2T NDC80 NUF2 JPT1 BIRC5 HNRNPA2B1 ARHGEF39 MYBL2 PTTG1 UBE2C DTYMK C21orf58 ASPM ARL6IP1 KIFC1 PRC1 CDCA3 HMGB2 CDCA8 TUBA1B CKS2 KIF20A NCAPG CENPN HMGN2 CDC20 CKS1B SPC25 UBE2S KPNA2 KNSTRN CENPW KIF4A CENPF HMGB1 ANP32E PRR11 HMGB3 CEP55 KNL1 CCNB1 RAD21 TUBA1C CALM3 KIF15 REEP4 H2AZ2 NUSAP1 DLGAP5 AURKA CALM2 CDK1 ARHGAP11A CCNB2 KIF2C TTK CIP2A TACC3 MKI67 KIF23 OIP5 ECT2 DEPDC1 TPX2 LSM3 H4C3 AURKB NEK2 RAN PBK PIMREG SKA3 SMC4 CENPA GTSE1 SGO1 MAD2L1 CDKN3 H2AZ1 TUBB4B STMN1 PLK1 TROAP LSM5 TUBB TUBB2B CDC25C TOP2A LBR ZWINT PIF1 SGO2 PSRC1 HMMR PKMYT1 NUCKS1

Column: mmc7.xlsx-Table_S6-Unnamed_39
Genes (93): TSPAN1 CIMIP6 LDLRAD1 REEP6 NHLRC4 CD164L2 CCDC160 RIBC1 CFAP276 ODAD1 CCDC78 RSPH4A DNALI1 EVA1C SPEF1 CTXN1 HYDIN ZMYND10 ERICH3 CFAP126 HOXB13 TMEM231 CDHR3 EDN1 AK7 HLA-B CCDC187 ROPN1L ANKRD1 MKX CFAP90 METRN PLA2G2A GRIN3B PPIL6 CRIP2 ARX SPMIP6 GNA14 STMND1 PRR29 PYDC1 CNTD1 TMEM232 CFAP73 CIMIP1 CIMAP1B CFAP221 CFAP144 CAPSL CST6 PLEKHS1 EFCAB10 PKIA RNF31 RRAD CD59 CCDC69 SLC4A4 CRLF1 CRACR2B LRRIQ1 CCDC170 HGD CIMAP3 FOLH1 CFAP53 NWD1 TPPP3 KIF19 CCN3 CFAP157 LRRC46 TMC5 RBM47 SLC44A4 CLXN TEKT2 FOXJ1 DNAH11 AGR2 CCDC17 CAPS NRG4 MS4A8 RP1 SPTSSB CEBPA CCDC74B MAK RSPH1 TSPAN8 PDLIM3
